Paper: PMC10160548 (part 1 of 2)
Gene lists read by software from the paper's tables and supplementary files (Rummagene). Names were converted to human gene symbols, whatever the organism studied; row order is not kept.

Column: supplementary_table_1.xlsx-DEGs_saudi-Unnamed_1
Caption: Table S1. List of DEGs from the comparison 47,XXY versus 46,XY in Saudi and ENA iPSCs. The interaction analysis is reported in the sheet ‘Significant_genes_interaction’
Genes (1477): POLE2 EVI5L ACTN3 H2BC12 EDNRB ARAP2 B2M HCN2 PSMB5 PRTFDC1 RUSF1 RGS5 DYDC2 BTN3A1 CPT1C GFOD1 LPL PDPR HMGN2 EHHADH SKA3 DERL3 ZNF578 FAM90A1 DPY19L2 NANP ENTREP1 P2RY11 SKIL IGFBP3 C11orf71 PLEKHH3 SCN5A NEURL1 RBBP7 TMEM39A DRP2 VIL1 EDA2R FAHD2B MAP1B NHSL1 SACK1E CD4 CCHCR1 H1-0 TMEM121B ARSL ADGRG5 SSTR2 COL13A1 DDX60L SH2D3C IRAG1 FAM216A ZNF160 DNAJA1 SNCG TSHZ3 TNFRSF10C RNF182 DLAT LOXL3 MAP1A NRG3 ZNF460 TANC2 ETAA1 DENND4A NBPF10 NRP2 P3H3 DLGAP1 DDX25 NAPEPLD ZNF326 CEMIP RAG1 GIN1 PRDX5 RPL12 PYROXD1 APLF PCDH11Y QPCT PCDHGB7 HEY2 SOX4 SCML1 FXYD6 EFNA1 UCMA ENOSF1 MYBPC2 PLCB1 CACNG4 JADE1 LNX1 MANEA BAMBI NUDT19 FEZ1 TOGARAM2 VAV1 LAMA4 FAM111A ABCA3 LRRC49 PANX2 NCCRP1 COPG1 KATNAL2 LRRC34 KCNE3 PURA HHLA1 CHD5 ASRGL1 NETO2 SCG2 PCDHGB5 RELB GFRA2 JADE2 ACVR1C NFASC MBD5 KDM4D TBC1D10A AP3B2 AGAP2 HSPH1 CENPH MATN4 DORIP1 KIF24 PDE9A FAM229A NEXN TTPAL PRRC1 PPP1R9B PWP2 ZNF665 ADCY8 LONP1 CD151 FHAD1 PPARGC1A PCDH10 BCAN PDK1 GOLGA6L10 FUT2 SIRT4 LRRC55 ZNF792 MPP1 HEBP1 CRYAB P2RY1 MRM3 TEX15 NLRP2 RYR2 XDH CAPS2 ISLR2 PRMT6 SCRN2 SEC31B ZNF583 PNMA2 CENPV SEMA3C POU6F2 TCEAL5 ZNF320 IGFBPL1 RNF217 HYLS1 CHST11 SIPA1L2 TBC1D19 HIVEP2 GALNT17 BCHE ZNF585B SORCS1 LAMA2 DYRK3 ZNF736 SHISA7 ZNF214 PRICKLE1 ZNF415 ADGRG3 RNF157 UHMK1 MAGI2 SP8 ADGRG1 CRYL1 PRPH2 ZNF266 PDE1B MRGPRF ALCAM CELSR2 DAZL APCDD1L AJAP1 TMEM253 HTR1A UNC80 CHAC2 AKR1C3 ACCS ADAMTS17 GINS3 PRR11 NHLRC3 TNC CRTC1 PIWIL2 ACSS1 TTC38 ZDHHC19 SOHLH2 PNPLA7 PCDH11X NCBP1 HUNK PARP10 ZNF565 B3GALT9 PTER TESK2 NETO1 PLSCR4 ANAPC13 ULBP1 POP1 EML2 ANOS1 CD99 PKP1 PPIB TSPAN2 VWDE CCDC125 MCOLN2 NLRC5 SPART PLBD1 PARM1 GJA1 NOMO3 LGALS8 HSPA14 SACK1G RAPGEF5 PJA2 RIPPLY3 BOC ARHGAP11A PWWP3B LEFTY1 CHN1 KCNJ6 SLC5A2 IGSF9 PRSS53 PTPRB PTAFR KHDRBS2 CAPNS1 PCK2 MAP2 TCAF1 DIPK2A SAP30 CNRIP1 ZEB1 KIF6 ANTXR2 ZNF492 HTRA1 TMEM132D CSNK2B CMTR2 VIPR1 PCDHA11 TTLL7 SLC25A53 STC1 RPN2 PLEKHG1 GRPR MTERF1 MCEE TMEM263 LMO4 ITGB4 VWCE WDPCP RMI1 ZMAT1 IFITM3 HBS1L KIAA1549L MMP11 OGFOD2 CATSPERG XRCC1 DIRAS1 CDR2 ELAC1 PIP4P2 NGFR TYW1B S100A14 COL14A1 BLOC1S3 RNF122 CHMP4C ADAMTS1 CCDC160 GCNT4 ACBD3 DUS3L NFIB AIMP2 GALNT16 P3H1 RCCD1 LRRC17 ROBO2 SLITRK3 SLCO4A1 ZNF185 IL17RE CER1 LDAF1 PHC2 CCZ1B XYLB MYOM1 ADAMTS5 SH3BP1 EIF3C RAB39A HS3ST4 ADARB2 CASP8 LCP1 B3GALNT1 ZNF268 MCF2L KLF11 MMP17 CRABP2 TOMM5 GTPBP6 SLCO1A2 DMPK PLAUR TNS2 TPCN2 CLGN NIPA1 ENTPD7 CORO1A ZNF391 MT1F CHURC1 COL4A4 PLEKHG4 GRIK2 PET100 TBC1D2 SSC4D PABPC4L RLN2 PXK APOBEC3H COA6 PTCD2 SRGAP2B PPP1R21 RRBP1 CLC SLC35G1 GNA14 AKTIP METTL25 SENP8 XPNPEP3 ZNHIT2 SUSD4 SEMA4B DRC8 WRN RRM2 ZNF354C GALNT3 TMSB15B DDX52 GDA RAC2 VSTM4 SLC13A4 PDE4B SLC34A2 PSMB8 ATP1B1 GPR153 LRRK1 CSMD1 RBL2 GPRASP1 FOSL1 OSMR CIDEB ATP2A1 ITIH5 ZRANB3 TMSB15A WDR31 NUDT18 AHI1 DND1 SLC6A16 PRRT2 SPAG4 SREBF1 MEGF10 DIXDC1 SEMA6D FIS1 SLC16A7 TCEANC2 HES1 PPP1R3B MYOCD UTRN VASH1 RHOG DNAJA4 GPRIN1 TMEM163 SLCO3A1 CRACR2A USH1G ARSD LRRC3B LYPLAL1 NDUFA13 SHISA6 SMAD3 CEACAM1 SULF1 REEP3 IGSF11 RBBP9 CACNA1I HAS2 KIAA1217 MMP9 POLR3B RFTN1 GSDME RBL1 VPS50 TUNAR IFT38 RADIL LOC389831 STX1A HLA-C ERCC8 ELMOD2 NRXN1 CCDC32 THEM4 TMEM187 CCDC141 POLR3C NKX1-2 WDR35 KLHDC9 LGALS1 LTBR SDK1 IL32 VGF FMOD CCND1 ZNF469 ZNF697 XRRA1 KDM5D PPP4R4 ZXDA KDR HECW2 NAE1 SHISA9 SYNGAP1 PACRGL NBPF14 OVGP1 DARS2 KEL MT1G KDM8 RIPOR1 APOBEC3G IKZF1 COPA PPP1R13L PLP1 ICOSLG ZNF572 HYOU1 ARHGAP28 PIGX DNAH11 SLC16A9 NBPF8 LOC102724428 PRSS21 RAPGEF4 ENTPD2 PPP2R2B FAT3 FOXL2NB ZNF596 SLC7A5 CDK2AP1 MFHAS1 DACH2 STAC3 PDCD5 HEATR6 ACTR10 TCF19 PPARA CD99L2 KIRREL2 GRM3 FRY NUDT2 ADARB1 SLC7A11 PABPC4 TRIL AP1S2 KCNS1 CABLES1 ITPRID1 ACTG2 ZNF528 TNNT1 MGMT KCNC3 SLC25A6 XKR7 ABHD12B COL21A1 PIK3R3 RBM46 HLA-DPB1 THY1 CEP15 SHC3 MFSD1 HYDIN LHFPL1 GJA5 CPNE4 PKIB SEC24D THNSL1 REEP4 EXOC3L1 SEC31A UAP1L1 C1orf198 USH1C TXNIP SNRNP25 BRIP1 RBMS3 ESCO2 TRPM7 SYCP2L HYPK ARHGAP8 ZNF888 KLF13 DUSP2 RBM14 SLC27A2 LCMT2 FAM124A KIAA0040 LINGO2 CACNA1C FBXW12 ADAMTS19 PCDHA3 INPP4B FAM169A C6orf120 ARL17B SMIM3 DGAT2 HPSE C1orf116 GKAP1 TRIM25 YJEFN3 DCST2 MTREX PCDH7 ALG6 SLFN11 MRPL23 FRRS1L MTO1 TBC1D9 RHBDL3 BMP1 PHC3 ALG14 ADAMTS6 IGSF10 SLC39A1 TBC1D30 ZNF69 GABRA2 RAB6B SLC16A12 NBPF15 DCAF12L1 ZNF738 ADA2 SARS1 PRIMPOL TRDN HENMT1 ZNF626 GUF1 DHX34 ETS1 BNIP3 CPNE1 SYT4 COL5A2 FCGBP TMEM145 ZIC5 PCDHGA6 OXTR ZNF695 NOL3 IGSF5 ZNF580 MAML3 ZMAT4 GTF2H2 ETNK1 RORB RNF144A HLA-DMA SLC18B1 SLC3A2 PCDH18 GRAMD2B CERCAM BAG2 KCNJ2 PLXDC2 JAKMIP2 SLC17A7 CIMAP3 PNMA8B ZNF875 EXOC6 CHGB MT1X MKI67 LRRC2 ITGA9 PROCR APP SCGB3A2 MSS51 NECAB2 KLK5 RTL8B EIF5AL1 MYPOP RNF175 ERVH48-1 RGS7BP TOR1AIP1 MYL7 ATP9A SLC16A10 BAZ1A EIF3CL ICAM1 CLN6 NCALD PCDHA10 MYCBP2 ZNG1F DPPA2 DIAPH2 NPHS1 PPM1M ZNF257 MTSS1 TEC SLC7A8 ZNF333 VWA2 P4HA1 NLGN3 ADM5 C2orf72 SEMA3G AOPEP PGGHG ARPC5 PUDP TUBGCP5 STK32B VIPR2 TADA2A SEC14L6 ACSS2 LHX4 CYP2B6 RARG GSDMB THOC3 XG ASIC3 PYROXD2 SLC39A7 BBS2 STOX1 CFAP418 VPS37B LIPT1 DLL3 TENM1 ZKSCAN7 BRICD5 TLE6 KDM5C NAP1L3 SLC24A2 E2F8 TMC8 SLC9A8 ZNF718 LDHD DDR2 SLIT2 FJX1 NANOS1 LFNG ZNF66 CHRNA5 POTEF NKAIN4 AOX1 IFT88 PABPC5 CUX2 KLHDC7A IRX2 BST2 CACNA1G ZC3H4 ARHGEF5 U2AF1L4 TYMS SLC25A15 CADPS2 ZFP36L2 SLC25A42 CCDC18 SYT17 CHST8 TESC GOLGA3 SLC44A5 CIB1 SYTL2 ICA1L VDR CCDC74A DNAJC3 UGT3A2 DCLRE1A LPIN1 RPS6KL1 AIF1 LMLN TJP2 ME2 KCNA6 SCN9A RFTN2 SLC7A14 MACROH2A2 ERMARD MUC3A CSF2RA LAMC3 CCDC80 ASTE1 TRIM5 SANBR DDX18 FHIP2B ZNF300 AK3 SLC8A2 PTPN5 NADK2 C1QTNF12 NIPSNAP3A LONRF2 UNC5C ARL4C NAV3 GABRA5 MGAT5B STXBP6 IL11 ALG12 CARD11 COL6A3 CCL26 RBM12 EIF5 ONECUT1 UNC5D RWDD2B INO80D ZNF367 USP18 DOCK3 HCLS1 C1orf74 MUC12 ZNF302 TTLL6 GPAT2 VWC2 GMNN DEPTOR DYNC1I1 DNAJC4 PLPP2 ARRB1 SATB2 ABCA1 CORO6 DBF4 CAPN6 RIPK1 CTSZ MYRIP NMRK1 ZNF462 CCDC88B MRPL39 LRRTM4 ZNF276 CD200 DPEP1 KITLG IRAK3 FADD ERG FAM86B1 STAG3 MT2A LOC102724159 TLR3 NEDD4 EGR1 PRIM1 GEN1 ANXA1 CAMK4 CDKN1A PCGF3 NLRP1 HECTD2 BRSK1 TAF9B MT1H CPXM1 CEBPB SMN2 PGM1 ARNT2 LOC102723996 WDR27 CCDC169 INPP5F SOD3 MID2 COLEC11 SKA1 OAT S100A4 ZFP36 GUCA1B SPN C19orf85 GPCPD1 ADAMTS10 FABP7 COL22A1 MIA2 HACD1 CDHR1 SEMA4A CYB561D1 PI15 GAA CTSK ROBO1 BRCA2 XRCC4 LTV1 RETSAT LRRC4 TCEANC RSPH3 C16orf89 CEP162 TMEM63A PIMREG TFPI CALCB NAT9 COL26A1 ITGA1 SDSL GBF1 SNAPC1 MXRA5 PRDM14 AOC3 PLEKHA2 SEC24A DHRSX KCTD14 DUSP19 HPCAL4 FNBP4 BIVM ZNF816 SETD9 ALS2CL HLA-A TRDMT1 SMC2 NPHP4 FGF19 DNAH1 TMEM101 CNTN2 TMPRSS2 GPRIN2 SLC44A3 KLF9 RNF152 ATG10 SFMBT2 MAK16 C3orf70 C5orf34 PEX6 FCRL5 OPCML WRAP73 BCL6 TTC12 KLKB1 PMS1 PPFIA1 ZMAT3 KLRG1 ABCC8 RNF112 ALG10 NUDT13 FAM114A2 NANOG CENPM B4GALT6 HPDL MYDGF SYT3 RAB17 OAS3 MMP14 CCDC61 CSRNP3 IDS CLBA1 ZNG1E NUDT8 SLC41A2 POLN ZNF263 GGT1 FAT4 SRGAP3 SFR1 HAT1 RIOX2 ZNF483 MMP16 PHACTR1 PPP2R3C TUBG2 TTC21A BRME1 TMPRSS13 CD19 NPFFR2 DPP10 DPEP3 GLYCTK BKGD RBM45 CNMD CHDH RBM11 ANKEF1 SHISA4 DTWD1 BMP8A CCL28 PDP1 MAGEA4 FAM111B ZDHHC15 KCNMA1 GPC6 ID2 THNSL2 GOLGA6A CPNE7 ADGRE5 ZBBX PVALB RAD52 ZNF728 CYBRD1 CYB561D2 TTLL3 ZNF19 GPR157 EPHA6 AGER SMIM24 PTPRT WDR17 EXPH5 ABAT MARK4 PRKCZ CALB1 OTOF PPP1R18 FRAS1 ZNF347 FSIP2 TK2 RNF187 PLA2G4A LASP1NB ATP10A DAPK2 L3MBTL2 DNAH17 TTN NXPH2 PHOSPHO2 AEBP2 CCKBR CA8 PSMG1 HMBOX1 ADCY2 RTN4IP1 GRIN2B PARD6G OPN1SW CD58 ACOT1 ANGPT4 GLYATL1 FBXO36 PAPSS1 AKAP17A GRIK3 ARRDC3 GATD3 ZNF726 TMC5 TAFA5 TBC1D26 TNFRSF1B TMT1A PTPRN2 GBGT1 PDE10A CCDC74B PRKG2 POU3F1 EDIL3 UCKL1 CXCL12 SLC8A3 EHBP1L1 GNB3 ZNF552 NUCB2 NUP107 TMEM88 CEP19 NSMCE4A MTLN NME7 GRHL1 ICAM3 SEC13 PALM ZNF124 SEZ6 SORCS2 UPK1A STAP2 NFKBID ATP10B CCDC152 MFAP3L TUB ZRSR2 TYW3 PIERCE1 BMP6 MIS18BP1 ZNF213 IQSEC2 GYG2 RBMS2 IFITM1 MLKL ODC1 CEP85L RPL9 DTD2 EPPK1 PEG3 NPIPB11 YTHDC2 ZNF521 PRKCA TP53I11 HIP1R LOC102724023 MORC4 CDC7 LMO3 JAK2 KIT HLA-DQB1 NNAT MPHOSPH9 MAP7D2 HMMR TRAK2 SUSD2 SUSD6 TRIP4 ZNF264 CAV2 C3 GPR78 KIF17 P3H2 FHIT NUDT6 CRYBG2 SPPL2A SPP1 NPIPB15 DPYSL5 CCND2 ATP8B1 HIPK2 CYFIP1 MRPL1 RNF169 ESRRB ASNS ALDH16A1 ZFAND2A FRA10AC1 HLA-DRB1 ECEL1 TMEM169 TTC27 ELAVL4 FAM114A1 TDRP CRLF1 FLNC PTCH1 ARHGAP25 ZFYVE28 CRYZ ATP2C2 HMX2 LGALS3BP EGFLAM CASTOR2 TNFAIP2 CX3CL1 SPIB GABBR2 PPIL3 TLCD3A COL5A3 PREX1 CREB3L2 ZNF181 GRIN2A EPAS1 SH3RF3 FIGNL2 RTN1 TRPS1 PPM1K FHL1 LRAT HDX METTL27 ZNF641 NNT MEX3D LOC400499 AXL CXCL16 GLDC WDR4 ARL16 NPIPA1 ABRAXAS1 TRIM22 DZIP1L HNMT OSBPL10 DNAAF11 NRG1 FBLN5 DDB2 LMO7 CRYBB1 CD82 CPEB2 CR1L CEP43 INSR FAM124B MYH2 PLEKHA7 SLC16A14 PAQR9 DNHD1 DHFR ZNF221 NQO2 TUBB2A NPTX1 SUSD5 KANK2 SCOC ADCY9 SLF2 MAPK12 WDR72 MYO18B IL34 TGFB1 NR4A2 NOS2 ABCG1 NLGN4X MPC1 SIAE BOLA1 RIPK4 PNMA3 ZBTB42 DMC1 ZNF208 NEB GOLGA2 GRM2 SPATA13 SEPSECS LRRCC1 RPP40 LRRC8E C2CD2L NEK8 HYAL1 MMP24 ZNF761 AHSP SWSAP1 SMG9 AKT1 NCS1 REXO5 HSD17B6 NTN1 SETMAR PCBP3 IZUMO2 OVOL1 TOMM7 GDPD3 SNX32 SORBS2 MUC4 SCARF2 OXA1L KCNIP1 KNL1 STS PNMA8A MYO15A SOX11 ORC5 PLPPR4 NTSR1 PEX5L CHPF2 ZNF836 CD109 HERC3 ZNF581 FMN1 ID3 GPM6B RPL36AL NCR3LG1 PDE2A SYT7 SLC2A14 IRF2 VWA5B1 FKBP2 CES1 FOXN3 CHAC1 NRXN3 C3orf62 BTN3A2 VAT1L SULT1A1 FOS KALRN TRHDE GDF3 TRAPPC4 TSPOAP1 TBC1D32 RNASEK CDH8 MEIS3 SRSF12 PLA2G7 PTBP2 KIAA0319L ADORA1 OLFML3 IFIT1 GAL LEFTY2 SERPINE1 SAXO4 PDGFC IDH2 ATP12A SULT1C4 GTPBP8 SYT16 ZNF805 PRKAB1 MIMS2 NAGK TDRD12 PLEKHM3 TRPM4 SLC60A2 RGS17 MARCHF4 MICA MBNL3 SCUBE1 METTL18 KCP PKDCC RGS6 TCERG1L RHEBL1 RSPO4 TIGD2 PRUNE2 STARD10 ARMC2 JAZF1 FXYD5 CRTC3 DSC3 SVOPL PYGL SYNDIG1 DNAH5 NEIL1 CHRM3 POMZP3 A2ML1 HECTD4 GRID2 HMCN2 GUCY2C PYGM PHTF1 ASMTL SLITRK5 CDC42EP5 CCDC8 SPINK5 MASP1 NTRK3 SMUG1 SUCLA2 SLFN5 CISD3 TMEM151B ZNF808 PRTG RNF168 ZFX NLGN1 TRPV1 ADGRB3 PSTK

Column: supplementary_table_1.xlsx-DEGs_saudi-Unnamed_7
Caption: Table S1. List of DEGs from the comparison 47,XXY versus 46,XY in Saudi and ENA iPSCs. The interaction analysis is reported in the sheet ‘Significant_genes_interaction’
Genes (1477): HLA-C PLEKHH3 KIAA0040 COL5A3 NRXN3 TNNT1 SLCO1A2 C2CD2L ZNF581 MAP1B CCKBR CDH8 SPP1 TSHZ3 PRPH2 GFOD1 CCDC18 ABRAXAS1 SREBF1 RPN2 ARSD IGFBP3 CA8 THEM4 MAP2 GDF3 ECEL1 TYW3 NTSR1 CD58 LMO4 TBC1D26 BST2 ADCY8 CD151 SEPSECS CPEB2 IL32 SEZ6 CD200 OVOL1 NETO2 MTERF1 SLC16A12 SMIM3 PTBP2 PRRT2 NKAIN4 BCAN ITGB4 NEIL1 PAPSS1 ZNF302 ADAMTS1 GNA14 MACROH2A2 FAT3 ABCC8 LTBR LRRCC1 GJA5 RARG TMSB15A RIPK4 ADAMTS6 PLXDC2 ZNF460 ITIH5 SANBR RAPGEF5 SUCLA2 PCK2 WRAP73 CLC P2RY1 ARMC2 PALM OPCML ABAT SKA3 SMAD3 NFASC COPA IRAG1 KCNJ6 FAM169A ROBO2 MAK16 FHIP2B CHST11 LYPLAL1 SOX11 POLR3C POLE2 PIMREG POLR3B XRRA1 MIMS2 DYNC1I1 SP8 TRIL ZNF268 UNC5C SOHLH2 GPC6 GPCPD1 GABRA5 THNSL2 FKBP2 ZFYVE28 NPIPB11 NOMO3 MYH2 TJP2 SNCG LOC102724023 CELSR2 MMP24 ARAP2 KLK5 CHAC2 ZNF347 TBC1D10A HLA-DPB1 NAGK METTL18 CYBRD1 KIAA0319L NUDT19 AOC3 C2orf72 MYO18B DIAPH2 ZNF808 ANGPT4 CD109 PKIB DPPA2 ARHGAP25 SNAPC1 GTPBP6 GFRA2 SLC3A2 SLC25A15 LRRC2 CACNG4 PCDH7 SEMA3C KDM5C RGS17 HLA-DRB1 PROCR RNF187 PRSS21 SFMBT2 AKAP17A ZNF221 NPTX1 TANC2 APOBEC3G PLAUR RAD52 CD19 ZNF264 ABCA1 SNRNP25 SORCS2 TRIM22 CLGN DCLRE1A PIP4P2 MGMT HPSE HAS2 DNAH17 MORC4 OLFML3 CR1L BNIP3 TCEANC POU6F2 TTC38 PHC3 RFTN1 PLSCR4 IL34 ZNF333 DPEP1 A2ML1 TK2 NKX1-2 RHOG IGSF11 DENND4A GTF2H2 CEP19 NPHP4 QPCT CNTN2 ZEB1 HYOU1 EPHA6 DDX25 TAF9B THY1 SLC39A1 COPG1 CCDC88B SEC24A MRPL23 PJA2 MEGF10 ZXDA INSR FAM114A1 PCDHA10 P2RY11 ZC3H4 PSMB5 MSS51 VIPR1 CATSPERG TMSB15B CHPF2 S100A14 ZNF320 OAS3 EGR1 CRYAB TCAF1 SLC25A53 NNAT TNFAIP2 FAM229A LRAT INO80D DMPK SLC25A42 IQSEC2 SCN5A RWDD2B WDR4 ASRGL1 DAPK2 GALNT3 SLC7A11 ULBP1 RELB NUDT18 TIGD2 MYRIP CRYBB1 KALRN DNAH1 SLC39A7 CSMD1 ZFAND2A SLC13A4 ADAMTS10 EGFLAM TNFRSF10C PUDP TRPM7 PRKG2 MYBPC2 CAPN6 ALDH16A1 STAG3 NAE1 SUSD2 TMEM121B ID3 PIERCE1 DAZL PSTK CEP162 DSC3 PHC2 SPATA13 CREB3L2 DPYSL5 NIPA1 GPRIN2 NBPF10 ATP10A LRRC17 ZNF213 ZNF726 IZUMO2 CHDH TBC1D19 RIPPLY3 MICA KCNC3 GAA APCDD1L BMP6 SHISA7 RPL12 SLC5A2 EXOC3L1 CCDC125 DHX34 LPL INPP4B CEP85L NECAB2 SULT1C4 WRN NANP MYOCD TPCN2 FHIT PPARGC1A NCALD SLC8A3 ADCY9 SLCO3A1 ASTE1 ACTG2 CER1 SLC8A2 NUDT13 ZNF326 HES1 DND1 FAM124A PKP1 PDE2A P3H1 VPS50 ZNF208 XG ZNF266 HEY2 PPP1R3B ELMOD2 MAP7D2 GOLGA6L10 WDR31 MT1X PGGHG PRIMPOL TMEM263 MEX3D MRPL39 GRAMD2B CASTOR2 ENTPD2 PLPPR4 PSMB8 C1QTNF12 PDE1B BOC MEIS3 MUC12 EIF3C ZNF695 ZNF19 ACBD3 PTCH1 TRHDE LRRC3B DHRSX TCF19 TMEM88 CCDC169 NXPH2 BRIP1 GBGT1 LRRC8E WDR27 TNS2 ZNF257 SLF2 RAC2 PYGM VAV1 FAM114A2 C1orf116 PPIL3 MAML3 PEG3 TTC21A FAM124B RSPH3 PLBD1 PRICKLE1 STS NEK8 NBPF15 DTD2 MARK4 SMC2 COL5A2 SMG9 DERL3 TUNAR NCCRP1 CHURC1 AHSP SYT4 PLPP2 ZNF521 ALS2CL BRCA2 MT1G ZIC5 CHRM3 ARHGAP28 GOLGA2 NCOR2 DEPTOR MRPL1 MIS18BP1 ZNF728 SENP8 TTLL3 SULF1 EXOC6 ZNF641 PPARA CEACAM1 TRAK2 CENPV P3H2 COL4A4 PXK PEX5L MT1F RNF152 HSPA14 PREX1 LEFTY1 CHMP4C KCNA6 LRRK1 MCEE PTAFR MFSD1 RIPK1 ENOSF1 PGM1 PWWP3B KNL1 GINS3 PCDH18 ZNF805 RAG1 UNC80 ARHGAP11A PPM1K TLR3 CDHR1 CRYL1 MATN4 ITPRID1 STK32B SYT7 ZNF565 STAC3 DDR2 EFNA1 MRGPRF IFITM1 SH2D3C SLCO4A1 CPNE7 DOCK3 SIPA1L2 PRTFDC1 GCNT4 PTER ACTN3 SPAG4 UTRN ZNF185 TENM1 RTN4IP1 MIA2 RBMS2 TBC1D9 ACSS2 B3GALNT1 TCEANC2 PHTF1 KITLG NEDD4 GTPBP8 KCNE3 C16orf89 CCDC74A CDR2 SH3RF3 LEFTY2 CTSK HYDIN APOBEC3H ATP1B1 GRPR NME7 IDS ZNF572 NLRP2 RPL9 DRP2 TMC5 HYPK TUB PIWIL2 XRCC1 ZNF888 FMN1 ZNF596 CABLES1 LRRC4 ATP10B PLEKHG1 GRIK3 COLEC11 IFIT1 E2F8 SCGB3A2 NNT SLC25A6 KCNS1 ZNF214 PNMA8A ZNF181 HPCAL4 WDR17 HECW2 LHFPL1 ALG10 TCERG1L RNF157 HYAL1 SCN9A NANOG NGFR ATP9A LINGO2 HCN2 ZNHIT2 DCAF12L1 KCTD14 CRACR2A TCEAL5 DUSP2 RNF144A KIAA1217 ADGRB3 FAM90A1 ID2 DNHD1 HEATR6 DDX18 CAMK4 RTN1 ALG6 PCDH11X ADGRG1 CEBPB ZNF69 ADGRG5 GOLGA6A LRRC34 RPP40 OXTR COL13A1 SHISA4 LTV1 ADARB1 DPEP3 RGS5 RFLNA MTLN PPFIA1 DDX52 HLA-DQB1 C3orf70 DIXDC1 CD4 ERG SATB2 PMS1 SORBS2 IGFBPL1 SLC34A2 ZDHHC15 FMOD ZNF415 PNMA2 SCRN2 CAV2 NMRK1 PPP2R2B RNF169 MGAT5B BIVM ARRB1 PLA2G4A PI15 PARD6G REEP3 CDKN1A SAP30 LDAF1 CPNE1 NLRP1 MAGEA4 PRKCZ SNX32 SPN OTOF HUNK PDE9A ZNF583 CTSZ PDE10A MCOLN2 ZKSCAN7 ZNF580 PPIB RNASEK ROBO1 CMTR2 SHC3 CSF2RA ANAPC13 TMC8 SLC17A7 CIMAP3 SRSF12 CACNA1C TLCD3A BTN3A2 VWA5B1 CCL28 PHACTR1 NR4A2 KDM8 TMEM39A SYT3 NEXN NANOS1 ADAMTS19 RNF175 TMEM187 HMX2 BTN3A1 TYW1B ZNF462 FHAD1 ZFP36L2 THNSL1 ARRDC3 SDSL TMPRSS2 AOX1 ANKEF1 PPP1R21 PDGFC MAPK12 NRP2 ZNF492 KDM4D HECTD2 MMP16 SPINK5 SLITRK3 SEMA4A U2AF1L4 TMEM151B TDRP RAPGEF4 SRGAP3 LGALS8 RIPOR1 BKGD KCNJ2 SORCS1 ACCS BMP1 NDUFA13 UAP1L1 MTO1 CEP15 OVGP1 MMP17 DHFR RBL1 FOSL1 CNRIP1 IGSF5 ISLR2 SUSD6 CDC7 CRYZ JAK2 TTC27 UCKL1 FADD GDPD3 LOXL3 GALNT17 TMT1A ZNF761 SLC16A7 TLE6 RORB HBS1L FJX1 CALCB NAV3 MYCBP2 DLGAP1 PNMA3 RBM11 CNMD MFAP3L PNPLA7 STC1 DNAH5 HENMT1 CSNK2B NOL3 ASMTL ARSL BAG2 DNAJA4 AJAP1 COL21A1 NIPSNAP3A NUDT8 COL22A1 SPART PLA2G7 CCDC61 HS3ST4 AK3 GRHL1 RRM2 GPRIN1 ETAA1 ARL17B PPP1R18 GKAP1 NTN1 CORO1A SETD9 FRA10AC1 PRKCA TXNIP KLHDC7A AP1S2 VWCE DDB2 WDPCP PAQR9 FXYD5 SLC44A3 UCMA MCF2L MYO15A PDCD5 DNAJA1 RETSAT CXCL16 ZNF875 MUC3A ADAMTS17 SPPL2A HDX SLC27A2 C5orf34 LAMA4 KLHDC9 WDR35 TUBGCP5 BOLA1 NOS2 RHBDL3 CD82 FAT4 SVOPL GEN1 UGT3A2 DORIP1 ME2 DARS2 ANTXR2 GSDMB ZNF276 GAL CCDC152 CRABP2 ZMAT4 RAB17 SLC9A8 SMIM24 PCGF3 DLL3 PCDH11Y RNF182 SCOC STOX1 SSTR2 SLC35G1 PRKAB1 PRUNE2 TUBG2 PDPR SSC4D DACH2 ASIC3 AEBP2 CD99 SLC44A5 HIPK2 FRY TMEM169 CHAC1 HHLA1 POMZP3 EPPK1 AXL PACRGL RAB6B CASP8 TMEM253 MFHAS1 SEC13 HLA-A NUDT6 ALG12 FXYD6 NUDT2 ZNF483 ZNF354C FSIP2 FLNC PLEKHA2 CIB1 CCDC141 NQO2 ADARB2 DPP10 NBPF8 MXRA5 SYNGAP1 ENTPD7 REXO5 ESCO2 ORC5 RNF168 SRGAP2B GMNN ZNF736 TBC1D32 B3GALT9 YJEFN3 BRSK1 HMMR ACVR1C ADGRG3 REEP4 PWP2 MUC4 PABPC4 VWC2 PRIM1 NCS1 LPIN1 BRICD5 SUSD4 IRF2 NRXN1 CES1 IL11 KIRREL2 ESRRB TP53I11 FAHD2B HCLS1 ONECUT1 AGER AIF1 MTREX C1orf198 ADGRE5 OAT SYT17 KLRG1 IFT88 CCZ1B ETNK1 ELAVL4 C6orf120 FIGNL2 ACTR10 COL26A1 GPR78 PPM1M LONRF2 NLRC5 ZNF578 ATP8B1 TRPM4 MANEA KDM5D ENTREP1 EDA2R SYCP2L BAMBI LRRC49 PRTG EML2 DPY19L2 TRIM5 CEP43 PCBP3 HMBOX1 ALCAM RBBP7 DCST2 NHSL1 PPP4R4 SLC41A2 LMO7 OSBPL10 SUSD5 GYG2 IL17RE ZNF552 NRG3 AKR1C3 PCDHGA6 SLFN5 HMGN2 PNMA8B SARS1 CDK2AP1 GLDC RHEBL1 TBC1D2 PRSS53 CIDEB PRMT6 CCL26 TRAPPC4 PCDHGB5 SFR1 SPIB VGF ZNF124 GNB3 ZNF469 CHN1 OSMR PABPC4L PRR11 CSRNP3 HECTD4 SYTL2 SLC2A14 ZNF300 TNC XDH ZNF391 SLC16A14 FAM111B NHLRC3 S100A4 BCL6 WDR72 TEC LONP1 ANOS1 EHHADH ZNF836 INPP5F OXA1L CCDC8 NPIPA1 ZNF718 RAB39A PIGX CX3CL1 TUBB2A ZNF665 CISD3 PYROXD2 PET100 NPFFR2 SEC24D FOXN3 SH3BP1 STXBP6 TGFB1 ZNF697 RTL8B VIPR2 PLP1 DIPK2A OPN1SW CAPS2 TTLL6 IGSF10 RNF112 KDR GPAT2 HTR1A SAXO4 NSMCE4A KATNAL2 KIF6 TMEM63A FBXO36 PABPC5 RADIL KIF24 KLF11 RMI1 VAT1L VIL1 SLC7A5 MYOM1 HSPH1 ZBTB42 C3 SHISA9 P4HA1 PDK1 KIAA1549L ACOT1 PCDHA11 DIRAS1 LNX1 MPP1 AHI1 CCDC32 CPT1C LMO3 TRPV1 C19orf85 HTRA1 FABP7 TRDN ATP2A1 RBBP9 GRIN2A ZNG1E GIN1 EDIL3 ZDHHC19 SIRT4 LDHD ARHGEF5 C3orf62 PPP2R3C CHD5 NADK2 ABHD12B NAPEPLD VSTM4 SEC31B MBNL3 NTRK3 SLIT2 PCDHA3 BMP8A SLC6A16 STARD10 SEMA3G CXCL12 TESC POP1 TDRD12 TTC12 CHGB ZBBX RYR2 ARHGAP8 MYPOP STX1A DLAT TFPI MAGI2 ARPC5 PANX2 THOC3 FCGBP HERC3 ARL16 GPR153 CLN6 CACNA1G ICAM1 LCP1 USP18 FNBP4 UNC5D AOPEP RPS6KL1 COL14A1 TRDMT1 RNF122 DMC1 LGALS1 DRC8 ACSS1 ICAM3 GGT1 TADA2A ITGA9 KIF17 MT1H SACK1G CORO6 LMLN CEMIP ALG14 AKTIP DGAT2 USH1G RNF217 ARL4C RBM12 RSPO4 GRIK2 GRM2 PLEKHG4 FCRL5 CPNE4 PKDCC FAM86B1 SETMAR TMEM101 BCHE SIAE FRRS1L MYDGF PVALB LHX4 BAZ1A CCDC160 GABBR2 P3H3 ZNF160 GUF1 NPHS1 SOD3 MMP11 VWDE HMCN2 LIPT1 DNAJC3 DZIP1L XYLB CPXM1 POTEF ZNF528 CCHCR1 CADPS2 FIS1 SMUG1 TMEM145 FOS ADCY2 TRPS1 LFNG SLITRK5 NEB ZNF816 USH1C SLC7A8 PURA ZNF585B PTPN5 GATD3 DNAAF11 FOXL2NB XPNPEP3 RGS7BP SEC14L6 SCUBE1 CYB561D1 C11orf71 MT-ND5 SKIL HIVEP2 GRIN2B PTCD2 TAFA5 TMPRSS13 IRX2 CCND2 TMEM163 GPM6B ELAC1 ADORA1 MARCHF4 NETO1 HSD17B6 EPAS1 DTWD1 APP FRAS1 UPK1A RFTN2 TTPAL ERMARD MKI67 GLYCTK RIOX2 KCNMA1 SLC16A10 GJA1 GABRA2 SOX4 ABCA3 RBMS3 PCDH10 ZNF626 KLF9 CRTC1 CERCAM SWSAP1 LCMT2 EXPH5 NLGN4X TTLL7 PTPRT VDR SLC16A9 IGSF9 SCG2 YTHDC2 ZNG1F SEC31A ATP12A CYFIP1 GUCA1B CDC42EP5 ERCC8 KEL SKA1 LAMA2 NEURL1 PLEKHA7 KLF13 MAP1A PYGL SLC7A14 CRLF1 B4GALT6 KANK2 XKR7 RRBP1 PSMG1 PDP1 KLKB1 B2M AGAP2 SEMA4B PIK3R3 DYDC2 HLA-DMA DDX60L CYP2B6 FAM111A PARM1 LGALS3BP GRID2 ARNT2 TSPOAP1 CACNA1I IFT38 COL6A3 CENPH CFAP418 RPL36AL MT2A METTL25 ODC1 NFKBID ADM5 IDH2 AKT1 TRIM25 ASNS ZFP36 AP3B2 MRM3 DYRK3 CCDC74B RCCD1 GBF1 SMN2 PCDHGB7 CENPM ANXA1 CALB1 STAP2 ZMAT3 NAT9 NCR3LG1 FBLN5 PEX6 IRAK3 PDE4B SHISA6 CHST8 ADAMTS5 BLOC1S3 LASP1NB ERVH48-1 GRM3 ICA1L PRRC1 C1orf74 GALNT16 CYB561D2 SEMA6D FBXW12 NBPF14 NAP1L3 NOMO2 RPSA2 CRYBG2 GPR157 BBS2 JADE1 MBD5 MTSS1 LRRC55 TOGARAM2 PRDM14 TSPAN2 KCNIP1 ZFX NPIPB15 GPRASP1 APLF ZRSR2 TNFRSF1B H2BC12 JAKMIP2 SYNDIG1 KHDRBS2 NLGN1 HEBP1 PLEKHM3 FEZ1 SLC24A2 ETS1 RLN2 MID2 SYT16 EDNRB ATG10 PPP1R13L DNAH11 SDK1 GSDME CUX2 DNAJC4 XRCC4 VWA2 IFITM3 CARD11 GDA GOLGA3 MPHOSPH9 SLFN11 PYROXD1 DUS3L HYLS1 TRIP4 RGS6 ITGA1 FGF19 RBL2 LRRTM4 MASP1 TOMM7 ZNF738 JADE2 TTN TESK2 TEX15 UHMK1 NRG1 NUCB2 FUT2 PLCB1 FAM216A EVI5L SERPINE1 POLN LAMC3 IKZF1 CRTC3 CD99L2 VPS37B SCML1 SACK1E RBM14 KCP GUCY2C MPC1 HAT1 MMP9 HIP1R JAZF1 PARP10 H1-0 NLGN3 PPP1R9B VASH1 NUP107 METTL27 GLYATL1 ZMAT1 PTPRB SULT1A1 ZNF263 HACD1 KIT ZNF66 MLKL ZNF367 BRME1 SLC60A2 ICOSLG EIF3CL EIF5 HPDL COA6 RUSF1 PTPRN2 SLC18B1 CHRNA5 ABCG1 HNMT SCARF2 EIF5AL1 RBM46 CCDC80 POU3F1 TYMS TOR1AIP1 RBM45 MMP14 TMEM132D NCBP1 ZRANB3 TBC1D30 ADA2 CAPNS1 MYL7 NFIB CLBA1 EHBP1L1 PRDX5 ATP2C2 DUSP19 FHL1 PHOSPHO2 OGFOD2 L3MBTL2 DBF4 CCND1 TOMM5 AIMP2 ZNF792
